Paper: PMC10134629
Gene lists read by software from the paper's tables and supplementary files (Rummagene). Names were converted to human gene symbols, whatever the organism studied; row order is not kept.

Column: 12859_2023_5261_MOESM3_ESM.txt--GENE
Caption: demonstrate the progress in identifying genome-significant loci (Fig. 1, data provided in Additional file **3**)  Additional file 3. Breast cancer GWAS significantassociations: Data table used to generate Fig. 1
Genes (164): SGCE L3MBTL3 TAB2 LMX1B PIP4K2A MN1 NREP HCN1 RANBP9 ZBED6 DAP3 RAD51B CBX8 ARHGAP27 CASP8 RALY EBLN1 ZNF45 PAX9 MAPT MYL3 CCDC88C ESR1 ANXA13 ADCY3 CCND1 KANSL1 MDM4 CEP55 SSBP4 GRHL1 CUX1 ERBB4 CDYL2 H2BC6 TNRC6B ATXN7 PLA2G6 EBF1 KCTD1 MRTFA COL1A2 GIPR NIPSNAP1 CCDC170 TLR1 DCLRE1B ADCY9 MRPS30 RASA2 HNF4G COL8A1 PIDD1 CDKN2C TNS1 TCF7L2 GAREM1 SLC4A7 RCCD1 BRCA2 NCOA1 SPAG6 EMID1 XRCC6 FLACC1 BTN2A1 POM121L2 ZFPM2 AHRR FOXQ1 PEX14 ASTN2 ATXN1 ANKIB1 ATE1 HIVEP3 DNAJC1 SLC25A21 TSPAN16 TGFBR2 ZBTB38 TRAK2 ARHGEF5 MLLT10 OR2J1 PTHLH VGLL3 ZC3H7B CD160 SLC14A2 ITPR1 ARL17B CNTD1 SCAND3 TET2 ZMIZ1 CHST9 STXBP4 KREMEN1 MIER3 CDCA7L CMSS1 ESRRG RNF115 CAVIN1 LSP1 PPA2 EXO1 CATSPERT CREB5 HSPA4 ASH1L RNF146 TERT POGLUT3 ZC3H11A ZNF184 TENT5A ADAM29 FTO ATAD5 ZNRF3 AKAP9 PITPNB RIN3 RTKN2 AMFR MTMR11 TACC2 ADSS1 KCNN4 OTUD7B SETBP1 ELL NOTCH2 PKLR MAGI3 GATAD2A NEK10 FGF10 CHEK2 NFIX ANKLE1 TTC28 OR5V1 LGR6 PDE4D PARP8 PPP4R3A AP4B1 ZKSCAN3 FGFR2 EFR3B WNT3 TEFM EGR2 H4C13 WDR43 CDKAL1 ATG10 POU5F1B XPNPEP3 SUB1 PHLDA3

Column: 12859_2023_5261_MOESM4_ESM.txt--GENE
Caption: show similar progress from 2010 to 2020 (Fig. 3, data provided in Additional file **4**)  Additional file 4. Triglycerides GWAS significantassociations: Data table used to generate Fig. 3
Genes (187): TNFSF10 CTSB WWP2 FAF1 HSPA4 COBLL1 PCSK6 LPL SYN2 TOMM40 APOC4 CDKN1A HAVCR1 PCK1 MAFF UBR1 BCL2 ABHD11 UHRF1 CENPE GSE1 LPA ZPR1 ZNF664 CALCR GPR85 FADS2 MACROD1 PPP2R3A PCSK7 BBS4 BNC2 DMRTA2 HERPUD1 TYW1B DRD2 XKR6 FTO PRR5L ASAH2B NUP210L DOCK7 AKR1C4 CYP26A1 ARID2 PDE3B SUGP1 DSCAML1 CETP FGF21 DOK7 SIK3 DNAH17 FCGRT AOC1 APOB ADGRB3 HLA-B NPC1 MEIS1 ANGPTL4 FUT2 MAP1A UBXN2B APOE HLA-DQA1 ACACB C2 MLXIPL INSR PLA2G12A SLC22A1 RMI1 THRB FAM13A PRKAG3 UBALD2 DSTYK GRB14 FADS1 R3HDM2 SLC30A8 TMPRSS11E TIMD4 AFF1 TMEM106B TBL2 ZNF101 KLF14 SLCO1B1 SMNDC1 INHBC DNAJC17 BTN3A3 INPP5A TNFAIP8 APOA5 PPP1R13B NOTCH4 HSCB CD300LG TET1 C17orf58 GPR180 CFAP97D1 PLA2G6 TMLHE PLA2G12B GALNT2 OPTC TMEM258 PIGV GCK VEGFA PEPD EYA2 DOCK6 INPP4B APOC1 SH2D4A NR1H3 VEGFB CTCFL CILP2 ABCA1 RSPO3 NCAN HGFAC PDXDC1 MAU2 PEMT ALDH1A2 APOH TTBK2 SLC22A3 RP1L1 KDF1 GCKR TGDS LIPC HECTD4 CMIP GAK ZMYND15 BAZ1B TRIB1 MET JMJD7-PLA2G4B PINX1 SOST TCEA3 CAD THADA CCDC93 COL18A1 KAT5 BMAL1 SHBG SCARB1 TP53BP1 PGS1 SNX17 RFLNA TAGLN EHMT2 NOLC1 ARL15 TUBGCP4 PLTP NAT2 CEP68 SPRYD4 EYA1 JMJD1C BUD13 RTL9 C20orf173 HLA-DRA FRMD5 RPS6KB1 DNM3 PCIF1 LEKR1 REEP3 DLGAP2 NECTIN2 HLA-DQB1
